Paper: PMC11473686
Source: Rummagene, which extracts columns of genes from supplementary tables. Genes are given as human symbols even where the study used another organism, and not in the table's order.

Column: 41598_2024_Article_75055.nxml-Table_2-Gene_Symbol
Genes (10): SLPI ACAN SDS FCGR2B ADAMTS4 C4A HBEGF AGXT CR2 ADAMTS9

Column: 41598_2024_75055_MOESM2_ESM.xlsx-5_hub_genes_and_predicted_miRNA-Hub_genes
Genes (5): ACAN FCGR2B SLPI C4A CR2
